Paper: PMC10885906
Gene lists read by software from the paper's tables and supplementary files (Rummagene). Names were converted to human gene symbols, whatever the organism studied; row order is not kept.

Column: animals-14-00576.nxml-Table_1-Name
Genes (10): ITGA8 ELN BDNF MYSM1 EFNA5 MYL1 ACTB PDGFRA THBS1 ACTN1
